Gene lists read by software from the paper's tables and supplementary files (Rummagene). Names were converted to human gene symbols, whatever the organism studied; row order is not kept.

Genes (7): PPARGC1B, TRIM44, ABI2, NUFIP2, PHLDA1, ATXN1, LDLRAD4
Column: ijms-25-10491.nxml-Table_1-Gene

Paper: PMC11477213
